Paper: PMC7511296
Gene lists read by software from the paper's tables and supplementary files (Rummagene). Names were converted to human gene symbols, whatever the organism studied; row order is not kept.

Column: 41598_2020_72488_MOESM2_ESM.xls-Supplementary_Table_1-gName
Caption: Supplementary tables
Genes (1065): ICOS, JAG1, IL17RA, MDK, CD22, CCR10, ELAVL1, PSMD13, IL17A, PTHLH, NR2E3, NR1H3, LIF, CRLF3, LCP2, IL36R, CCL1, SFTPD, IL20RA, CMKLR1, SOD1, INHBB, TNFRSF11A, PIK3CA, PDGFRB, CBL, SEMA4C, LGR5, TGFBR2, TGFA, DES, CACYBP, LBP, CD1D, ADRM1, OXT, EDNRB, FGR, HDGF, IFI30, TMPRSS6, GHRH, TAC1, FCGR2B, JUN, LHCGR, PIK3CB, PTN, NFATC4, HMGB1, AHNAK, CXCL9, BDNF, TRPC4AP, GH1, NTF3, C5AR2, RXRG, IL22, PLCG2, PTK2, IL13RA2, MMP12, PTGDS, GPR32, TNFRSF10B, DEFA4, CSF1, TGFB3, GDF10, SP1, GDF2, IL17B, IL12RB1, MAP3K14, GRAP2, LPA, PPY, VIM, NFKBIB, BLNK, PRDX1, ENG, ADM, NLRX1, TNFSF15, RSAD2, CXCR6, CD70, SEMA3E, CSH2, MC2R, TGFB1, FGF1, RXRA, INSL3, KIR2DS4, TK2, EGF, TG, SOCS3, C8G, FAS, HDAC1, NPR3, CGA, APOBEC3F, EPOR, SHC1, TLR7, PSME2, HRAS, CD209, NCK2, SERPINA3, AKT1, ACVRL1, BMP1, IKBKE, NENF, CIITA, MBL2, BACH2, CXCR3, MARCO, MALT1, PAEP, INSL5, MR1, NCK1, CD1E, ACVR2B, GPI, RABEP1, PGLYRP1, BMP8B, PENK, CAT, IRF3, NFYB, LYN, OSMR, ACTG1, NR3C1, INHBC, CLEC4M, TSHR, PDGFRA, CD3D, IFNA10, BMPR1A, ARAF, CCR9, NRG1, NR2F2, ITGB2, CETP, NR1D1, NR4A3, CSRP1, TRIM22, F2R, DAXX, NFKBIA, ADIPOQ, LTBR, PGR, LTBP4, IL2, TAPBP, FASLG, IL3, LIFR, ANGPTL3, XCL1, IL18R1, FABP3, PMP2, CSF3, GHRHR, ULBP1, CCL17, NMBR, VAV1, EIF2AK2, PLXNB2, XCR1, NR3C2, PSMD3, CCL13, SOCS1, NR1I3, RORA, FCGRT, PF4V1, FGA, EDNRA, FGF3, ITGAL, AP3B1, PPP3CB, KLKB1, PLAU, NR0B2, GLP1R, PTGFR, ELN, OGN, BCL3, MTNR1A, APOD, PAK5, LEP, BST2, RARG, KCNH2, PSME1, OPRL1, CR2, BRAF, BPHL, TLR4, S100A3, SYK, SEMA4D, MAPT, PSMD11, ADRB1, CD4, GNRHR, TNFRSF13B, C3, BMP3, CCR7, PSPN, ACVR1B, EDN3, ESR1, BPI, ANXA6, CCL15, TNFRSF1B, IL5, CKLF, DMBT1, OSGIN1, IL23A, SEMA4F, ACKR3, IL33R, NDP, SEMA3B, CDC42, TNFRSF8, IL1B, NFATC3, SORT1, PSMD1, MX1, DCK, NR2E1, NMB, ADM2, HAMP, HSPA1L, PYY, NEO1, OBP2A, CD14, CCR3, IL21R, PTGDR2, CCR4, IFNW1, FYN, DDX17, IL1R1, CRP, DEFA6, ESRRG, LTBP2, S100A9, KLRD1, SEMA3F, SEMA7A, CCL18, OGFR, IL27RA, IKBKG, GLP2R, LTB4R, HMOX1, FGFR2, AGER, IL37, PRDX2, IL1RAP, FLT3, AMH, IL9, EPPIN, GREM1, SSTR2, ARRB1, ROBO1, FLT3LG, IGF1R, CHUK, TMSB4Y, PIK3CG, APOH, ICAM1, MAPK3, MICB, NPFF, TLR3, CRABP1, MX2, IFITM1, GKN1, GDF5, CREB1, ORM1, NPPC, TKFC, PSMD7, PGLYRP4, IFNGR1, STC1, HGF, PML, RLN2, CCL23, TUBB3, FLT1, RIGI, ZAP70, NR2C2, VAV2, GRN, CTSE, AMBN, CXCL3, IFNA21, NGFR, EBI3, SDC2, RASGRP1, LTBP1, NR2C1, FABP4, TNFRSF17, NCR3, ARTN, EGFR, AQP9, PAK4, RXRB, HSP90AB1, CSHL1, PTGS2, GREM2, TRAF3, CCL22, NOX5, RNASE3, MIA, TNFRSF12A, SPINK5, FAM3C, MPL, CCR1, NOX1, GMFB, SOS2, CANX, AZU1, CD81, JAG2, CRH, IKBKB, FGF22, PGF, SDC4, C5, PLXND1, BTK, MUC4, ACKR1, IL18, NOX3, NR4A1, CX3CR1, DHX58, VDR, DEFA5, CXCR4, SPP1, PPARA, S100A11, IFNGR2, MAP2K2, RARB, MAP2K1, NR1D2, LIMS1, CHIT1, POMC, GMFG, TGFBR3, HTN1, ECD, IL13RA1, VIP, CSF3R, JUND, HDGFL3, PPARG, ORM2, IGF2, GUCA2A, ANGPTL7, IL15RA, FGF14, CMTM6, PDYN, CHP2, THRB, PLXNC1, IL5RA, CXCL1, LALBA, NFAT5, TRHR, IFNA2, IL1A, ADCYAP1R1, SLPI, ANGPT1, MC1R, HSPA6, FGF23, S100P, ULBP2, CSF2, AVPR1A, CD244, ANGPTL2, CCL24, RBP4, AVPR2, BMP4, TGFBR1, NR0B1, OPRK1, TYROBP, IFNA1, STAT1, TNFRSF10D, KIR2DL4, S100A10, TNF, PDGFRL, NPR1, PPP3CC, LTBP3, BECN1, S100A5, PSMD8, IL6ST, FSHR, FGF13, CDH1, IL7, PSMD2, SLC11A1, CD79B, CXCL5, TNFAIP3, TLR2, CD72, SEMA4G, LECT2, PRLH, PPP3CA, IL36RN, TLR8, CCL4, KLRK1, SKIC2, TAP1, CD3G, NR1H2, SEMA6D, HBEGF, INHA, SECTM1, SLIT2, AGTR2, FCGR3B, AKT3, PROC, CD79A, CCN2, LANCL1, TINAGL1, KL, CALCB, ITK, CXCL6, PCSK1, IFNAR2, SEMG2, PIK3R3, CTSS, PSMC5, HSPA5, ZC3HAV1, THPO, NR1H4, PI3, IL2RG, IFNA6, BMPR2, PI15, IREB2, RAC3, PTGDR, TSHB, HNF4A, FGF9, PROCR, ANGPT4, ROBO3, TANK, LEFTY1, TAPBPL, BRD8, FGF17, BMPR1B, NOD2, IL21, S100B, PDGFB, TNC, INHBE, PDGFC, TAP2, SRC, NR6A1, IRF1, HTR1A, PLSCR1, IL32, ACTA1, MASP2, CSF2RB, GHSR, TNFSF4, MTNR1B, TBK1, NCR2, MAPK1, GDF11, PRL, CD40, CBLC, CALCA, NRAS, OLR1, ADIPOR2, LTF, TIE1, TNFSF10, MET, TXLNA, NOS1, MAPK14, RASGRP3, SH3BP2, NRTN, IL18RAP, DEFB1, CCL27, BMP2, IL10RB, CTSG, FGF6, IL4, PCSK2, HFE, SEMA3C, ACVR2A, IL2RB, PAK6, SCG2, GAL, PIK3R2, S100A14, TPT1, CD320, PLCG1, PDK1, GCG, STAT3, SEMA6A, RAC1, FGF18, CHGB, VIPR1, STAB2, OXTR, ADIPOR1, PPP4C, CCK, NFYA, BMP5, CD1C, TPM2, RARA, RNASEL, PRKCA, EED, HTN3, CCR5, PLTP, GZMB, ACO1, IL12A, LTB, HSP90AA1, CD247, CST4, INS, CCR6, IFNA8, IL15, CYLD, PSMC4, VEGFA, MMP9, PDIA2, IFNB1, TYK2, CD28, SEMA3G, NR5A2, TNFSF11, BMP8A, PTPN6, NPY, PSMD14, KLRC3, MANF, TEK, PRKCQ, PDCD1, MLNR, PSME3, ESR2, THBS1, BMP10, GDF15, PGC, FCER1G, GALR3, PSMD4, MAP3K8, HSPA1A, NRP1, IRF7, UNC93B1, GHR, B2M, CYSLTR2, FGF21, MAPK8, SLC10A2, INSR, ESRRA, CD48, TFR2, OAS1, CSF1R, CD8B, SEMA4A, IL13, KIR3DL2, FGF20, IFIH1, ICAM2, JAK2, CYBB, HCK, NPPA, PGRMC2, C5AR1, TMSB10, CXCL14, GNAI1, CSK, NFATC1, DUOX2, EDN2, WNT5A, CMA1, NR4A2, SCT, KITLG, UTS2, GAST, PLXNA2, CRABP2, NR5A1, MIF, RABEP2, RAF1, ISG15, PSMC2, FGF12, CALR, S100A7, PDIA3, FABP6, TNFRSF21, PSMD6, SEMA3D, CSH1, CD40LG, IL1RN, SEMA6B, TNFSF9, AREG, PSMD10, NPPB, ABCC4, BTC, KLRC4, VEGFB, SDC3, S100A12, TEC, DKK1, TRIM5, EREG, COLEC10, BMP6, IL6R, SLIT1, PTH, APOBEC3G, PRKCG, PDGFA, NR1I2, CXCL12, IL10RA, SDC1, ISG20L2, NTS, CCN1, GRB2, PF4, SLC22A17, GALR2, BMP7, A2M, APOBEC3A, KDR, SH2D1A, IL6, PTAFR, IL36G, IL19, CXCL2, LEPR, RNASE2, GPER1, GDF3, RBP1, ISG20, SERPIND1, PTGER4, HSPA4, RAC2, FABP2, ARG2, IL22RA1, THRA, LCN2, PSMB8, S100G, CSPG5, NOX4, PLXNB3, PAK2, AKT2, CTLA4, SCTR, NRG2, KIR3DL3, NRP2, VTN, GBP2, EPO, PLAUR, TNFSF14, GDNF, NFKB1, PTK2B, IGF1, PRF1, NR2F1, TNFRSF4, FPR1, PPIA, CTF1, SLURP1, PSMC3, PSMD5, RXFP3, PTPRC, BID, MLN, GDF9, RELB, MSR1, EDN1, MPO, NR2F6, VAV3, S100A6, IL26, LYZ, CCL5, PAK1, GNRH1, IAPP, UCN, PIK3R5, ANOS1, IL36A, TNFSF8, F2RL1, AIMP1, GRK2, SEMG1, KRAS, MC3R, HSPA8, PPP3R1, HRG, INHBA, PRTN3, TNFRSF25, LMBR1L, PPBP, LRP1, REG1A, TLR1, APOM, CRHR1, LILRB3, CD74, GIP, MYDGF, LHB, CXCR2, IL2RA, IL16, PDGFD, OASL, CCL7, PTGER3, CXCL13, IL12B, STC2, CALCRL, TNFSF12, FLT4, KNG1, RHOA, PLXNA3, PTGER1, DUOX1, KIR3DL1, DEFB126, FGFR4, PLXNB1, CHGA, CXCL8, NCR1, PTPN11, APOBEC3C, HSPA2, PRLR, SHC2, CX3CL1, IL12RB2, PNOC, PIK3CD, CD86, SEMA5A, ITGAV, FGFR1, HTR3A, COLEC12, RLN1, TNFRSF10C, IL33, ADA2, LCN1, GH2, FGF5, FCN2, S100A8, PTX3, CASP3, PTGER2, SEMA3A, LCK, AGTR1, NDRG1, CD3E, IL25, LGMN, GFAP, VCAM1, AVP, CNTFR, TRIM27, IL1R2, PLAAT4, BCL10, SST, AVPR1B, FGF7, CAMP, PTH2R, TNFRSF11B, CRLF1, RORC, ANGPTL4, ALB, IGF2R, GPR17, PAK3, SSTR5, FOS, HNF4G, GNLY, PIK3R1, IL10, NFYC, NEDD4, RFXAP, RORB, CTSL, CCL11, RFXANK, CER1, SSTR1, FABP7, IL4R, INSL4, FABP5, MCHR1, MSTN, IL17RC, BMP15, IFNG, C3AR1, CD1A, ECPAS, TNFRSF14, JAK1, IL11RA, WFDC2, CCL21, AZGP1, CCR8, OPRD1, PPARD, S100A1, ILK, MASP1, OPRM1, TNFRSF1A, VIPR2, S100A13, LAT, GRP, VEGFD, IFNAR1, SEMA6C, SLC29A3, CRHR2, RETN, IRF5, FURIN, BIRC5, RFX5, CCL20, CCL19, INSL6, FGF2, AMHR2, S100A2, IL7R, HTR3B, CTSB, CD19, CCL16, AGT, PLXNA1, TCF7L2, IFNA5, AMELX, IRF9, ADRB2, NFKBIE, AGRP, TXK, VGF, CRIM1, ADAR, TFRC, CXCL11, FSHB, CCL2, CBLB, GNRH2, CALCR, TNFRSF9, PSMC1, RELA, VEGFC, NOD1, IL24, MC4R, BPIFA1, CRIPTO, CLDN4, PLA2G2A, CD1B, SHC3, TRH, CXCL10, ZYX, LEFTY2, IL17RB, CLEC11A, LTA, CDK4, TACR1, TNFSF18, PSMC6, TGFB2, FGFR3, IL11, CLCF1, GSK3B, FGF8, AR, GIPR, LGR4

Column: 41598_2020_72488_MOESM2_ESM.xls-Supplementary_Table_2-gName
Caption: Supplementary tables
Genes (34): PCSK1, MET, APOBEC3C, IL13RA2, ELN, GRAP2, ESRRG, DKK1, EDNRB, EDNRA, MLNR, CYSLTR2, MAPK8, PI15, CRLF1, EREG, FLT4, FGF14, AMELX, S100A9, PAK6, PPARD, CALCR, S100G, NMB, HSPA1A, HDGF, SEMA3E, MR1, TXLNA, PSMD5, NR1D1, CCL7, GALR2

Column: 41598_2020_72488_MOESM2_ESM.xls-Supplementary_Table_3-gName
Caption: Supplementary tables
Genes (14): MET, EDNRB, EDNRA, FGF14, PI15, ELN, HSPA1A, CRLF1, GRAP2, IL13RA2, NR1D1, S100A9, GALR2, HDGF

Column: 41598_2020_72488_MOESM2_ESM.xls-Supplementary_Table_5-Genes
Caption: Supplementary tables
Genes (10): PI15, HSPA1A, GALR2, GRAP2, CRLF1, S100A9, MET, HDGF, IL13RA2, NR1D1

Column: 41598_2020_72488_MOESM2_ESM.xls-Supplementary_Table_10-IHC_Genes
Caption: Supplementary tables
Genes (36): HHLA2, TNFRSF25, TNFSF9, CD70, CD86, CD40, TNFRSF14, TNFRSF4, CD40LG, CD28, ICOS, PDCD1LG2, CD200, LAIR1, BTNL2, CTLA4, TNFRSF8, LAG3, ADORA2A, VTCN1, LGALS9, TNFSF15, CD44, PDCD1, CD80, NRP1, TNFSF18, KIR3DL1, TNFSF14, CD27, CD160, ICOSLG, CD244, CD48, TNFSF4, TNFRSF9

Column: 41598_2020_72488_MOESM2_ESM.xls-Supplementary_Table_12-Symbol
Caption: Supplementary tables
Genes (1361): IL13RA1, GHSR, IL17B, SEMA4F, STAT1, IL36B, GH1, CKLF, PRKCB, THRB, SEMA3G, BMP10, KIR3DL3, OSMR, NFYA, PLAUR, NRG4, TXLNA, ITGB2, NR2E1, PROCR, GHRH, DEFA1, DEFB108B, ANGPTL5, NRP2, FLT3, IL21R, LILRB3, DEFB1, BPHL, DEFA6, ELN, APLNR, SLC40A1, GHRL, TGFB1, FURIN, IFNW1, SPAG11B, PRLH, ELANE, FCGRT, PTPRC, UBXN1, CTSE, PLXNC1, SEMA7A, PMCH, PTK2B, GSK3B, FGA, TINAGL1, IFNL2, PPP3CB, IL36A, INHBA, SEMA4D, PTN, RFX5, TSHR, S100A11, DEFB127, IL1A, ISG20L2, HLA-DMB, PIK3CD, LRP1, PPP3R2, CASP3, APOBEC3A, PRLR, FSHB, TAP1, GLP2R, DEFB4B, RXFP3, TCHHL1, TNFRSF10C, GNRH2, IL2, PIK3R1, KIR2DL4, RBP5, NR3C1, CAT, NMBR, LANCL1, CCR8, PPP3R1, FPR2, IREB2, NR1H4, RIGI, STAT3, HLA-DRA, SORT1, FGF17, TNFRSF17, CRIPTO3, TNFRSF9, PDIA2, CCL14, MPL, NRG1, MTNR1B, NR0B2, RORA, OPRL1, RBP1, IL33R, CXCL8, RBP7, IFNE, OSGIN1, IL17RC, BPIFB2, IFNG, CIITA, EDNRA, HLA-C, XCL1, TMSB10, ITGAV, CD3G, CMKLR1, CRLF2, RFXAP, NFKBIZ, FGF8, PYY, IL12RB1, CDC42, NFKBIE, SFTPA2, SYTL1, LIFR, ULBP3, IFI30, SPP1, IL2RA, TNFRSF11A, IL4, S100G, S100A9, HLA-DQA2, GKN1, TLR7, MASP1, GDF2, CSRP1, CD74, THPO, TEC, CCRL2, CMTM4, BDNF, UMODL1, HDGF, LIMS1, INSR, CD1B, CDK4, IL17D, TNFSF4, LBP, NR1D1, FABP2, CCL4, ACVRL1, IFNA2, RETNLB, TNFRSF21, OGFR, S100A12, IL36RN, SYK, CCK, RLN3, NODAL, FGF16, PROC, LTBP2, ANOS1, LHCGR, SEMA3A, TNC, IL3, RELA, INSL5, FGF10, KIR2DS3, TNFRSF12A, KLRK1, CYLD, IRF9, PSME1, IL33, BECN1, HLA-DMA, UCN2, ADRB1, GREM1, CD3D, NFYC, LEPR, LCN2, FGFR4, CCL21, RXRB, NFKBIA, CCL7, HLA-E, KITLG, MICA, GH2, CCL17, SEMG1, CCL26, CYSLTR1, AKT3, CLCF1, SH3BP2, BPIFB4, IRF7, PAK5, TAP2, IL31RA, IFNL1, PAK4, NFATC2, HLA-DPA1, FLT3LG, TRIM22, CSF3R, DEFB104A, TMPRSS6, TPT1, ULBP2, TNFRSF18, PLCG1, DEFB107A, PDGFRL, HRG, B2M, RAC1, CALCA, CD19, HTR3E, ANXA6, CX3CR1, CD72, PSMD14, GDF11, CCL4L1, EGFR, NCR1, S100A16, CACYBP, BTK, CTSB, PSMD8, SAA2, ELAVL1, NRAS, CXCL13, HTN1, ADIPOR2, SLIT2, SEMA3D, CSF2RB, COLEC10, MBL2, APLN, FGF21, CRP, CXCL2, PSMC5, HTR3A, DEFB126, SLC11A1, CRLF1, RETN, BMP1, SST, RARG, VEGFB, PSMC4, PRTN3, DEFB103B, CETP, DEFA5, MAP2K2, APOBEC3F, PRDX1, BID, NEDD4, NOX5, CNTF, GUCA2A, SDC1, F2R, BMP8A, SEMA6B, NFKBIB, DEFB121, MSR1, CALCRL, FYN, GHRHR, PTH2R, TNFSF13B, FLT1, PPP3CA, NTF4, STING1, ADA2, OAS1, FCGR3B, KNG1, FGF18, GZMB, AGER, RARA, SPAG11A, CCR5, SCG2, QRFP, MYDGF, IL38, IFNA7, IGF2, NCR3, MANF, LTBP1, CX3CL1, CD81, VEGFD, PAK6, CMTM3, BCL3, CCL24, CLDN4, NR1I3, NR1H3, HAMP, CHGB, WFDC2, CD4, IL17RE, TG, CSH1, CSF2RA, AR, CXCL12, CREB1, PRKCA, IL7, GPR32, TNFRSF11B, SLURP1, GNRH1, DMBT1, NOX1, CXCL3, CYBB, EDN1, ACO1, NCK1, PLXNB3, CCN1, CXCR2, FABP9, R3HDML, KIR2DS1, LGR6, CCL20, AIMP1, IFITM1, KLKB1, AQP9, FGF9, TNFRSF10A, A2M, XCR1, LTBP3, CCL19, RLN1, CD1A, SEMA4C, LCN12, IL1RN, MAP3K14, IFNA14, CD8A, FGF22, CD1C, SEMA6C, CXCL10, FGF13, CCL3L3, GNAI1, CD70, SAA1, ANGPTL2, LYZ, UTS2B, CYSLTR2, IFNA10, TNFSF14, DEFB130A, INHBE, INSL6, ACVR2B, SEMA6D, FGFRL1, GPHB5, PI15, SCGB3A1, APOD, SEMA6A, OXTR, RXRA, HSPA1L, IFNGR2, IL7R, FGF7, PTK2, AZU1, CD14, MC3R, RXFP1, LTB4R2, SEMA5A, GRK2, ALB, LECT2, PLXNA2, KIR2DL2, IFNA8, FGF23, CTSS, TAPBPL, SHC4, PLAU, CTSL, ROBO1, EPOR, PDCD1, CD244, IL6ST, PGRMC2, AMHR2, SFTPD, OXT, CALCB, CD86, TNFRSF6B, DUOX2, CSF2, ZC3HAV1, CD1D, KLRD1, ICAM1, LGR4, ESR2, PAK2, HLA-DQA1, BMP15, VEGFC, PGR, PMP2, DEFB128, LCN15, CCL4L2, GDF6, S100Z, AMBN, IL32, HSPA4, PSMC1, HLA-F, NFKB1, FASLG, NMB, RFXANK, CD40LG, SEMA3F, BMP8B, TNFRSF13B, PAK3, CCL5, VCAM1, ACTA1, LPA, TLR2, SHC1, NOD1, IL12RB2, INPP5D, PRLHR, CSPG5, IL34, PTGDS, IL10RA, DEFB132, NR4A1, KIR2DS4, LGR5, LYN, XCL2, ESR1, CCR10, TRIM27, ARG2, IL17RB, RNASEL, BMP7, DLL4, SOS1, AP3B1, APOBEC3C, GALR2, UBR1, CXCL5, AREG, CBLC, HLA-DQB1, CRHR2, AVP, FGF1, PLSCR1, CHUK, NAMPT, SEMG2, IL31, CTF1, KLRC4, BACH2, TNFSF9, VAV2, DCD, NOS1, PIK3R2, NPR3, GDF3, MASP2, RXFP2, CD79A, KIR3DL2, PTGER3, TRH, BRAF, TNFRSF1A, SEMA3B, CCL13, HLA-DRB4, HLA-A, SOD1, F2RL1, DEFB134, ESRRA, HSP90AB1, CTSG, BPIFA3, IL27RA, PSMC3, IL20RA, PSME3, EDNRB, IFNL3, ACKR3, ANGPT4, NTF3, PROK1, GMFG, CCL28, RAC2, RXRG, ADRB2, RAET1E, S1PR1, LCN6, IL3RA, MCHR1, LCN1, SSTR2, PDGFB, IFNA6, PPIA, TEK, BPIFA1, LMBR1, NR2E3, TNFRSF1B, ROBO3, EED, GPI, OSTN, TBK1, S100A7, KLRC2, CR2, NRG2, ADM, S100A5, IKBKE, HSPA1A, ULBP1, IL5, CD48, IL22RA2, VIP, TMSB15A, FGFR2, ACVR1C, CXCR5, ICAM2, ADCYAP1R1, TNFRSF19, TACR1, PSMC6, SEMA3E, FCN2, PSMD5, IL25, IRF3, FGF12, RABEP1, HTR3C, ENG, DEFA4, PLXNA3, SERPINA3, KLRC3, IKBKB, ACKR1, PSMD13, CD28, CALR, PDYN, IFNAR1, JAG2, TGFA, CCL16, CANX, GDF7, HLA-DRB1, FCGR3A, INSL4, RAC3, LCN9, PRF1, DUOX1, LIF, IL11, PCSK2, THRA, APOM, CMTM1, TNFRSF25, FCER1G, PDK1, FGF19, ANGPTL4, TNFSF8, SHC2, GRAP2, CCL25, CCL8, HBEGF, RAET1L, NCOR2, CD3E, TNFRSF4, IGH, ANGPTL6, JUN, CGB5, DES, CXCL11, CXCL1, ISG15, HLA-DRB5, TSLP, PRDX2, LOC105379528, PSMD3, S100A14, MCHR2, NPR1, INS, TNFRSF10D, NR3C2, VIPR2, MAP3K8, DEFA3, GALP, HTR3B, PDGFRA, IFNA4, PTGER4, IL15, IL37, GIP, MIA, TANK, MX1, TAFA4, C3AR1, HLA-B, BMP5, PSME2, PTGDR, HFE, PSPN, MMP9, PGLYRP1, RBP2, LTBR, LAT, TGFBR1, PTX3, BTC, HLA-DOB, PTGS2, DEFB112, IL18R1, PDGFD, TNF, HTN3, IL17RD, BPIFA2, MLN, MC1R, AGRP, SEMA4A, PPY, IL20, C5, TMSB4X, CCL11, IL2RG, TNFRSF8, IGF1R, TXK, APOBEC3H, IFNA16, NR2F1, HMOX1, HMGB1, BPI, CCL27, TGFB2, IL17C, BPIFC, IL22, WNT5A, SP1, GNRHR, PNOC, ADM2, PPBP, TNFRSF13C, ANGPTL7, SOCS3, TNFAIP3, ERAP1, PTGDR2, SKIC2, HCK, HGF, TSHB, NPY, DKK1, CMTM5, ZC3HAV1L, IFNB1, AKT1, PTPN11, IFNK, IL1R1, AKT2, SH2D1A, TAFA3, CORT, CBL, CRLF3, FLT4, IL23A, AGT, S100A13, INSL3, FABP6, PDGFC, FGF6, CGB2, ORM1, IFNA5, HSP90AA1, PGLYRP3, SRC, HRAS, NR1I2, RHOA, MIF, CRHR1, NPPA, PDF, BMP2, LMBR1L, DDX17, HNF4A, MAPT, CNTFR, CRABP1, ANGPT1, CXCR4, APOBEC3G, LRSAM1, ADRM1, PLCG2, LCP2, CCN2, PLXNA1, IL27, DEFB107B, ITK, CCR7, NR4A2, MAPK14, HSPA6, NR0B1, TUBB3, HNF4G, CRIPTO, TAC1, PF4, RASGRP1, OSM, MARCO, NR2F2, CD22, SOS2, DEFB131A, LGMN, TPM2, IL6, CHGA, MALT1, PTAFR, NCK2, IL36G, MUC4, GDF1, VAV1, LTB4R, SDC4, BMPR2, JAK1, HSPA2, BPIFB6, ITGAL, AEN, GRB2, KL, SEMA4G, RLN2, CCL23, VDR, RAF1, MAPK3, IRF1, IAPP, CXCL6, GCG, PROK2, CXCL14, BPIFB3, TYMP, PLTP, IL9, CD79B, TAPBP, PDGFRB, TOR2A, NR6A1, CST4, DCK, PRKCG, RBP4, PSMD7, TAFA5, LEFTY1, CMA1, GLP1R, ZYX, IL1RAP, EGF, TNFSF13, PLXNA4, HDAC1, S100P, VEGFA, GDF15, UCN, IL22RA1, EDN3, DEFB113, GMFB, IDO1, BMP3, MC4R, NDP, PTHLH, NGFR, CAMP, DEFB119, TYK2, TFRC, FGF2, BLNK, HSPA8, OBP2B, LCN8, HLA-DOA, PML, IRF5, RNASE7, IL9R, OLR1, PGC, GRP, CCR6, GDNF, CMTM6, SFTPA1, EIF2AK2, LEFTY2, CHIT1, DEFB106A, ADIPOQ, HCST, CGB7, PI3, PSMD1, TNFRSF10B, LACRT, CCL3L1, NR2C2, NR5A2, SPINK5, NR5A1, SLC22A17, AMH, RAET1G, CCR3, HJV, IL36R, ESRRG, IL10RB, ERAP2, MX2, CD8B, IL19, DEFB104B, CDH1, GDF9, PSMD6, FAM3B, PTPN6, PLXND1, CD247, SLC10A2, MAP2K1, CARD11, TIE1, PIK3R5, EREG, CTLA4, PTH2, CCL1, GCGR, GBP2, TMSB4Y, GREM2, KLRC1, APOH, INS-IGF2, SLC29A3, TNFSF11, CDNF, RNASE2, GHR, AVPR1A, LOC102724971, BRD8, SLPI, SHC3, CBLB, AMELX, VGF, CRIM1, IFNA13, FABP4, VIPR1, DEFB124, NFAT5, IL18, EPO, TRAF3, GAST, S100A7A, CALCR, MET, GDF10, LEAP2, GALR3, DEFB118, LCNL1, TLR4, KIR2DL3, S1PR2, IL13, PPARD, PGF, SDC2, INHBC, GDF5, PAEP, CHP2, COLEC12, LTF, NPPC, SSTR5, PAK1, FABP12, TRIM5, RNASE3, IL24, C8G, CCL15, SEMA4B, PIK3CA, STC1, DEFB103A, IL12A, PPARA, FAM3C, KRAS, NOX4, DEFB110, EDN2, TKFC, S100A6, MAVS, PF4V1, CER1, CXCR3, DAXX, AGTR2, ZAP70, PLAAT4, PIK3CG, ARAF, KIR2DL5A, TAFA2, DEFB105B, FOS, CSHL1, KDR, POMC, MMP12, INHBB, MC2R, PPP3CC, CMTM8, KCNH2, OBP2A, ANGPTL3, NDRG1, FABP3, UNC93B1, IKBKG, ESM1, IGF1, ILK, ARTN, OPRK1, CCL3, CGB8, ESRRB, LEP, NLRX1, S100A8, THBS1, FGFR1, FABP7, CGB1, GIPR, CMTM7, CCR1, ARRB1, IL13RA2, IL23R, BPIFB1, PTGFR, BMPR1B, ACTG1, FAM3D, MUC5AC, GPR33, CXCR6, CLEC11A, AHNAK, DEFB129, BST2, GPER1, FGF4, SLIT1, NFATC3, FSHR, PGLYRP2, NOS2, IL15RA, IFIH1, DEFB115, HSPA1B, GAL, TNFRSF14, SSTR1, LHB, CD209, LTB, FGF11, SEMA5B, IGF2R, IFNLR1, PRKCQ, CCL18, CRABP2, NRG3, PPP4C, AZGP1, PDGFA, C5AR1, RABEP2, VIM, JUND, MAPK1, CSK, ROBO2, CGA, HLA-G, IGK, ABCC4, MSTN, NCR2, S100B, IL17F, AVPR2, IFNA21, PLA2G2A, NFATC1, DEFB136, DEFB123, CD40, TMSB15B, UCN3, ANGPTL1, TGFBR3, IL5RA, TLR1, FGF5, OASL, MICB, REG3G, TCF7L2, AVPR1B, CSF1R, PIK3CB, CXCL9, PSMB8, FGF20, C5AR2, NR1H2, S100A2, ADAR, EPGN, CXCL16, RSAD2, NOD2, ECPAS, SCTR, SEMA3C, STC2, RASGRP3, PENK, RARB, VAV3, FGF3, NR2C1, KIR2DS5, IFNA1, NR1D2, PTH1R, TK2, CCL2, FGF14, CCL22, HDGFL3, MR1, GRN, TGFBR2, PCSK1, BMP4, MTNR1A, VTN, OPRM1, CD320, TFR2, SH2D1B, CCR9, OGN, NFATC4, IL11RA, IL4R, NR4A3, HLA-DRB3, HTR1A, FGFR3, TRHR, JAG1, EBI3, CELA1, BCL10, DEFB105A, RELB, HSPA5, TAFA1, SCT, IL20RB, SECTM1, CSF1, SBDS, RORB, DEFB125, CD1E, PGLYRP4, STAB2, NGF, GNLY, CXCL17, PSMD10, MDK, PIK3R3, FABP5, SERPIND1, IL1B, ACVR2A, TLR3, IFNAR2, LTA, DEFB116, S100A3, MPO, UTS2, INHA, MLNR, CRH, ACVR1B, DEFB114, OPRD1, CSF3, WFIKKN1, PDIA3, MAPK8, REG1A, S100A10, IL26, ISG20, PSMC2, GPHA2, NENF, FPR1, C3, TNFSF10, IL12B, GFAP, CMTM2, NRTN, PTGER1, IFNA17, S100A1, CLEC4M, IL18RAP, PSMD4, LTBP4, ADIPOR1, IL21, LALBA, FGR, BMP6, PSMD11, TRPC4AP, NTS, FIGNL2, ECD, DHX58, PPARG, EPPIN, FAS, IGL, TLR8, HTR3D, PTGER2, IL16, NR2F6, RORC, IL6R, NUDT6, JAK2, NPPB, LCN10, PTH, ICOS, DEFB106B, BIRC5, TNFSF15, TNFSF18, IL17A, KIR2DL1, NEO1, NFYB, IFNGR1, CCR4, KIR3DL1, BMPR1A, IL2RB, TGFB3, FCGR2B, SDC3, SOCS1, NOX3, TYROBP, PSMD2, PRL, CSH2, PLXNB1, NRP1, NPFF, HLA-DPB1, IL10, IL1R2, LCK, PLXNB2, AGTR1, TNFSF12, IL17RA, GPR17, ORM2
